Source: Rummagene, which extracts columns of genes from supplementary tables. Genes are given as human symbols even where the study used another organism, and not in the table's order.

Genes (16): CEP192, DMXL1, DNAH7, ECH1, IARS2, NINL, NOG, PLAGL2, PRSS56, RIDA, SDK2, STK26, TRIM32, TUBA1B, WNK1, ZNF865
Column: bsr-40-bsr20200509.nxml--Gene
Caption: indicating the high sequencing quality. After data filtering, only 16 variants were included in **Table 1**  The gene list after data filtering in the family with SYM1IARS2DNAH7PRSS56DMXL1HRSP12TRIM32WNK1TUBA1BNOGSDK2CEP192ECH1ZNF865NINLPLAGL2STK26

Paper: PMC7295635
